Gene lists read by software from the paper's tables and supplementary files (Rummagene). Names were converted to human gene symbols, whatever the organism studied; row order is not kept.

Genes (859): AASDH, ABCA2, ABCA5, ABHD3, ACADM, ACAP3, ACER3, ACO1, ACTR2, ACYP2, ADCY1, ADGRL1, ADK, AFAP1, AFF3, AFTPH, AHI1, AKAP1, AKAP6, AKAP9, ALCAM, ALDH5A1, ALS2, AMER2, ANAPC1, ANK2, ANKAR, ANKMY1, ANKRD11, ANKRD13A, ANKRD26, ANKRD28, ANOS1, AP1G2, APC, APLP2, APOE, APOO, APPL2, AQR, ARAP2, ARFGEF2, ARFIP1, ARGLU1, ARHGAP24, ARK2C, ARMCX4, ARSB, ARSG, ASCC2, ATF6B, ATF7IP2, ATG14, ATP10D, ATP1B1, ATP1B3, ATP2A2, ATP2B3, ATP5IF1, ATP5MJ, ATP5PF, ATP6V1H, ATP9B, ATR, ATRNL1, ATXN2L, AVIL, B2M, B3GLCT, BABAM2, BAIAP3, BBOF1, BCCIP, BCL11A, BCL2, BCLAF1, BCLAF3, BDH1, BDP1, BEND6, BEX2, BEX3, BEX4, BICC1, BIRC6, BOD1L1, BRD10, C11orf58, C1orf159, C9orf153, CACNA1B, CACNA2D3, CACNG2, CACNG3, CACNG4, CADM1, CADM2, CADPS, CALCOCO1, CALM1, CAMK2A, CASTOR2, CBR4, CC2D2A, CCDC171, CCDC191, CCDC66, CCDC7, CCDC82, CCDC88A, CCDC91, CCDC92, CCND3, CCPG1, CCSER2, CD163L1, CD200, CDH11, CDH20, CDH22, CDH7, CDH9, CDKL2, CEBPZ, CENPP, CEP162, CEP57, CEP68, CEP83, CFAP161, CFAP221, CFAP61, CFAP70, CHD1, CHD8, CHKA, CHL1, CHRM3, CLIP2, CLMN, CMC2, CMIP, CMTM8, CNOT10, CNR1, CNTLN, CNTN3, CNTN5, CNTNAP3, CNTNAP3B, CNTNAP5, COA1, COG6, COL19A1, COLQ, COP1, COPB2, CORO6, COX7C, CPLANE1, CSAD, CSMD1, CST3, CTNND2, CYP4V2, DAB1, DARS1, DCAF10, DCX, DDX18, DDX24, DDX5, DDX50, DECR1, DGKB, DGKG, DGKH, DGKI, DHDDS, DHFR, DHRSX, DHX29, DHX36, DIAPH2, DKK3, DLC1, DLEU7, DLG1, DLG2, DLGAP2, DMXL1, DNAH9, DNAJB2, DNAJC1, DNAJC10, DNAJC2, DNAJC24, DNM1L, DOCK11, DOCK3, DPH6, DPY19L2, DRC4, DSCAM, DSTN, DYNC1I2, DYNC2H1, DYNC2I1, DYNC2LI1, DZIP3, E2F3, ECHDC2, EFCAB6, EGFR, EID1, EIF4A2, EIF4B, EIF5, ELOVL6, EML1, EML5, EML6, ENOSF1, ENTPD3, ENTREP2, ENY2, EPB41, EPB41L5, EPHA4, ERCC6L2, ERCC8, ERICH1, ERO1B, ESCO1, ESF1, ESYT2, ETFA, ETFDH, EXOC1, EXOC4, EXOC6, EXOG, EXOSC10, EXT1, FAF1, FAIM2, FAM135B, FAM184A, FAM228B, FANCM, FASTKD1, FBXL13, FBXL4, FBXL5, FEZ2, FGF12, FGF9, FKTN, FLRT2, FLVCR1, FNDC3A, FNIP2, FOXP1, FOXRED1, FRAS1, FRMD4A, FRMD4B, FRRS1L, FTH1, FTL, FYRD1, GAB1, GABRA4, GAD1, GAK, GALNT13, GALNT2, GALNTL6, GAP43, GAPDH, GBE1, GCC2, GFAP, GIT1, GLMN, GLRA2, GNL1, GOLGA4, GOLGA8A, GOLGA8B, GOLGB1, GOLT1B, GOT1, GPALPP1, GPATCH2, GPATCH2L, GPATCH8, GPCPD1, GPHN, GPLD1, GPR137C, GREB1, GREB1L, GRIA2, GRID1, GRIK3, GRIK4, GRIN1, GRIN2A, GRIN2B, GSTA4, GSTK1, H1-10, HDX, HEATR3, HECTD2, HECW1, HERC1, HERC2, HERPUD1, HIBADH, HLTF, HMGCR, HMGN1, HMGXB4, HNRNPDL, HNRNPL, HNRNPR, HS6ST3, HSP90AA1, HSP90AB1, HSP90B1, HSPA1B, HSPH1, HTR1E, HUNK, HUS1, IARS1, IBTK, ICA1, ICA1L, ICE1, IDI1, IFT54, IGF2R, IL1RAPL1, IMMT, INF2, INO80D, INTU, INVS, IQCJ-SCHIP1, IRAK1BP1, ISCU, ITFG1, JAK2, JAZF1, JPH4, KANSL3, KCNAB1, KCNB1, KCNIP4, KCNMB4, KHDC4, KIAA0319L, KIAA0586, KIAA0930, KIAA1217, KIF21A, KIFAP3, KIN, KLF12, KLHL23, KLHL28, KMT5B, KNDC1, KPNB1, L2HGDH, L3MBTL4, LARP1B, LARS2, LDAH, LDB2, LENG8, LEPR, LINGO1, LMBRD1, LMF1, LMO3, LMTK1, LONRF1, LPGAT1, LPP, LRRC1, LRRC9, LYPLAL1, LZTS3, MAGI1, MALT1, MAN1C1, MAP3K2, MAPDA, MAPK8, MAPK8IP2, MAPRE2, MATCAP1, MAX, MBD5, MBNL2, MBOAT7, MBTPS1, MCTP1, MDH1, ME1, MECR, MED21, METTL6, MFAP3, MGAT4C, MGMT, MIB1, MICU1, MICU2, MIPOL1, MLH3, MMD2, MMP16, MOBP, MON2, MPC1, MPHOSPH8, MRPS16, MRPS25, MSH2, MSH3, MT-ATP6, MT-ATP8, MT-CO1, MT-CO2, MT-CO3, MT-CYB, MT-ND1, MT-ND2, MT-ND3, MT-ND4, MT-ND4L, MT-ND5, MTDH, MTERF1, MTERF4, MTIF3, MTMR1, MTMR4, MTOR, MYCBP2, MYO9A, MZF1, NAA15, NAALAD2, NAALADL2, NACA, NAGPA, NALF1, NAV1, NAV3, NBEA, NBPF1, NCAPD3, NCBP3, NDEL1, NDRG2, NDUFAF5, NECAB1, NEGR1, NEK1, NEK9, NELFCD, NELL2, NETO1, NEXMIF, NFE2L2, NFX1, NHS, NIN, NINL, NIPBL, NKAIN2, NKTR, NLGN4X, NMD3, NMNAT3, NMRK1, NOPCHAP1, NOXA1, NPAS3, NQO2, NRDC, NRSN1, NRXN3, NSD3, NSMAF, NTM, NTRK2, NUDT5, NUP210, NUP54, NUS1, OCA2, ODR4, OPCML, ORC2, ORC3, OSGEP, P4HTM, PAAF1, PACS1, PAK5, PAXBP1, PCBP3, PCCA, PCDH9, PCM1, PCNX4, PCP4, PCSK2, PDCD7, PDE1C, PDE4B, PDE5A, PDE7B, PDIA6, PDXDC1, PDXK, PDZD2, PEBP1, PEX1, PEX6, PGP, PHACTR3, PHC1, PHYKPL, PID1, PIGB, PIK3C2A, PILRB, PITPNC1, PITRM1, PKN2, PLCB1, PLCG2, PLGLB1, PLPPR1, PLXNB1, PLXNC1, PMM2, PNISR, PNN, POGZ, PPARGC1B, PPFIA3, PPIP5K2, PPM1L, PPME1, PPP1R12B, PPP1R16B, PPP1R3E, PPP1R9A, PRIMPOL, PRKCA, PRKD1, PRMT9, PRNP, PRP4K, PRR16, PSAP, PSMA3, PSME4, PTCD3, PTGES3, PTOV1, PTPN13, PTPN18, PTPN2, PTPRK, PTPRM, PTPRN, PTPRO, PUM3, PUS7L, PWWP2A, QRICH2, RAB11A, RAB18, RAB27A, RAB28, RAB6A, RALGAPA1, RALGAPB, RANGAP1, RAP1GAP, RAPGEF3, RARB, RASGEF1B, RBFOX1, RBM25, RBM39, RBM41, RBMX, RCOR3, RDX, REV3L, RFLNA, RFX7, RGS11, RGS6, RHBDD2, RIC3, RIC8B, RIMKLB, RIMS2, RIPOR2, RMDN2, RNF149, RNF175, RNF180, RNF220, RNH1, RNMT, RNPC3, RPAP2, RPGRIP1L, RPL14, RPL15, RPL23A, RPL24, RPL30, RPL31, RPL35A, RPL37, RPL5, RPL6, RPS23, RPS24, RPS27A, RPS6KA5, RSRP1, RTF1, RUNDC3B, RYR2, SAMD5, SANBR, SARAF, SART3, SASH1, SAT2, SBF2, SCAF11, SCFD2, SCGB2B2, SCLT1, SCMH1, SDF4, SEC23IP, SEC31A, SECISBP2, SEMA6D, SENP5, SENP7, SERINC1, SETBP1, SEZ6L, SGCZ, SGIP1, SH3BGRL, SH3BP5, SHC3, SIL1, SIPA1L1, SLC1A1, SLC24A2, SLC24A3, SLC25A36, SLC25A37, SLC26A3, SLC27A6, SLC2A13, SLC30A10, SLC35D4, SLC35F1, SLC35F4, SLC36A4, SLC4A4, SLC7A11, SLC7A8, SLC8A1, SLC9D1, SLCO5A1, SMCHD1, SMYD3, SNAP91, SNRNP70, SNX32, SON, SPART, SPATA6, SPG11, SPIDR, SPOCK3, SRP14, SRSF11, SRSF4, SRSF5, SRSF7, ST18, ST3GAL5, ST3GAL6, ST8SIA1, ST8SIA5, STARD4, STMN3, STXBP5L, STXBP6, SUCO, SUMF1, SUPT7L, SUSD4, SYCE1, SYCP2L, SYNPR, SYT1, SYT14, TAF1D, TAF2, TARBP1, TATDN3, TBC1D22A, TBCK, TCAIM, TCEAL2, TCF25, TCF4, TCTN1, TDRP, TEFM, TENM1, TENT2, TERF1, TERF2IP, TEX15, TFG, THOC1, THRB, THSD4, THSD7A, TIMM23B, TIMP3, TLL1, TMCC1, TMEM132B, TMEM132D, TMEM168, TMEM260, TMEM64, TMSB4X, TMTC2, TMTC3, TNRC6A, TOGARAM1, TOGARAM2, TOM1L1, TPCN2, TPM3, TPT1, TRAF5, TRANK1, TRAPPC12, TRAPPC13, TRIM9, TRIO, TRIP11, TRMT11, TRMT9B, TRPC1, TSGA10, TTC1, TTC14, TTC17, TTC3, TUBE1, TUT4, UBAP1, UBE2H, UBE3A, UBXN4, UFL1, UHRF2, ULK3, ULK4, UNC13B, UNC13C, UPF3A, UPP2, UQCC2, UQCRH, USO1, VCP, VEZT, VPS53, VPS54, VWC2, WASF1, WBP2NL, WDPCP, WDR12, WDR19, WDR27, WIPF3, WSB1, WWP1, XPA, XPC, XRRA1, YJU2B, YME1L1, YWHAZ, ZC3H15, ZC3H8, ZDHHC21, ZEB2, ZER1, ZFYVE16, ZMAT1, ZMYND11, ZNF133, ZNF146, ZNF155, ZNF195, ZNF197, ZNF248, ZNF251, ZNF273, ZNF345, ZNF420, ZNF439, ZNF44, ZNF518A, ZNF528, ZNF529, ZNF540, ZNF667, ZNF708, ZNF737, ZNF780B, ZNF782, ZNF883, ZRANB2, ZRANB3, ZSCAN18, ZZEF1
Column: DataSheet6.XLSX-15-MPP6
Caption: Click here for additional data file

Genes (456): ABHD3, ACTG1, ACTN1, AFDN, AFF4, AGO2, AGPAT4, AHCYL2, AKT2, AKT3, AMMECR1, AMN1, ANAPC16, ANKRD11, ANKRD17, ANKS1A, ANO2, ANO3, APOE, APOO, ARFGEF2, ARHGAP26, ARHGEF12, ARID4B, ARID5B, ARMH3, ASH1L, ASXL1, ATF2, ATF6, ATP11A, ATP1B1, ATP1B3, ATP2B1, ATP5PF, ATRX, B2M, B4GALT5, BBLN, BCLAF1, BCR, BLTP1, BRAF, BRWD1, C1GALT1, CABIN1, CACHD1, CALCRL, CALM1, CALY, CAMK4, CAMKMT, CAMSAP2, CAMTA1, CARMIL1, CBL, CCDC85C, CCND3, CCNY, CCSER1, CD81, CDC7, CDH11, CDH2, CDH20, CDK13, CDR2, CEP112, CEP170, CEP350, CERS4, CHD1, CHIC2, CHST15, CLASP1, CLIP2, CLMN, CMIP, CMTM8, CNTNAP3B, COG7, COL19A1, COX7A2L, COX7C, CPEB2, CPNE8, CREBBP, CREBRF, CRIM1, CRYAB, CSDE1, CSMD1, CSNK1A1, CST3, CTIF, CTNNA3, CWF19L2, CYTH1, DCAF5, DCDC1, DCP1A, DDX24, DDX5, DEAF1, DENND4A, DENND4C, DGKH, DGKI, DHRSX, DIP2C, DKK3, DLG1, DNAJA4, DNAJB2, DNAJC5, DOCK10, DPP10, DTNBP1, DYM, DYNLL1, DYNLT1, DYRK1A, ECE1, ECI2, EEF1A1, EGFR, EHMT1, EID1, EIF4G3, EIF5, ELF2, ELL, ELL2, EML1, ENY2, EPB41L4A, EVL, EWSR1, EXOC4, FAM117B, FAM13A, FAM219A, FAM222B, FANCC, FBXL7, FBXO11, FBXO42, FER, FOXK2, FOXN3, FOXP1, FRAS1, FRYL, FTH1, FTL, FYN, GALNT18, GATAD2B, GBE1, GCC2, GCLC, GFAP, GLS, GMDS, GNAQ, GPBP1, GPCPD1, GPI, GRIA3, GSTK1, HERC4, HERPUD1, HES4, HIBCH, HIF1A, HIF3A, HK1, HMGN1, HNRNPU, HP1BP3, HSD17B4, HSP90AA1, HSPH1, ICA1, IL1RAPL1, INO80D, INPP5A, INTS3, IQCJ-SCHIP1, IQSEC1, ISCU, ITGAV, JADE1, KAT2B, KAT6A, KCNIP4, KDM4B, KDM4C, KIAA1549, KIF13B, KIF1B, KMT2C, KMT2E, KPNA1, LDB2, LINGO1, LMTK1, LPP, LRBA, LRCH1, LRCH3, LRPAP1, LRRC1, LRRFIP1, LYST, MACF1, MAGI1, MAN1A2, MAN1C1, MAN2C1, MAP2K1, MAP3K14, MAPK10, MAPRE2, MARK3, MB21D2, MBNL1, MBOAT7, MBP, MCF2L, MCTP1, MDH1, MED13L, MERTK, MIB1, MIPOL1, MOBP, MORF4L1, MPDZ, MPHOSPH10, MPRIP, MT-ATP6, MT-ATP8, MT-ND2, MT-ND3, MT-ND4, MT-ND4L, MYO9A, NAA16, NAALADL2, NACA, NAV1, NBEA, NDUFA12, NEDD4L, NF1, NFAT5, NFATC2, NFIA, NIPBL, NOP58, NPAS3, NPEPPS, NR2C2, NRF1, NTRK3, NUFIP2, NXN, PACS1, PANK2, PARD3, PARD3B, PARP11, PCCA, PCDH9, PCP4, PCSK1N, PDE1C, PDE8A, PDZD2, PEBP1, PENK, PEX5L, PGP, PHLPP1, PIAS2, PIK3C2B, PIK3CA, PITPNC1, PITPNM2, PLCG2, PLK2, PLPPR4, PPA2, PPP1R16B, PPP2R5C, PPP6R3, PRKCA, PRKCE, PRRC2C, PSMA1, PTGES3, PTK2, PTMS, PTPN13, PTPN5, PTPRB, PTPRM, QKI, RAB27A, RAB7A, RALGAPA2, RALGPS2, RANBP9, RANGAP1, RAP1B, RAPGEF1, RAPGEF2, RAPGEF5, RASA2, RASGEF1B, RB1CC1, RBAK-RBAKDN, RBM33, RBPJ, REEP5, RNF169, RNF19A, RNF220, RNH1, ROCK2, RPL11, RPL14, RPL15, RPL19, RPL23A, RPL24, RPL30, RPL35A, RPL6, RPRD1A, RPS23, RPS24, RPS25, RPS27A, RPS6KA2, RPS6KA3, RSAD2, RSRP1, RTN4, RUNDC3B, SAMD5, SASH1, SAT1, SAT2, SCAPER, SCARB1, SCG5, SDCBP, SEC24B, SESN3, SESTD1, SETD2, SF1, SGPP2, SIK2, SIK3, SIPA1L1, SLC22A23, SLC25A29, SLC26A3, SLC27A6, SLC30A10, SLC38A2, SLMAP, SMAD1, SMARCC1, SNX25, SOX5, SPIDR, SPNS2, SRP14, SRSF7, SSBP3, ST18, ST3GAL6, STAT3, STAU2, STK38, STOX2, SUB1, TAF1D, TANC1, TAPBP, TBCD, TCF4, TCF7L2, THRB, THSD4, THY1, TJP1, TLL1, TMEM131, TMEM135, TMEM47, TMEM87B, TMSB4X, TMTC2, TNRC6B, TNXB, TOP6BL, TRIO, TRPM7, TSLIG1, TSPAN7, TTC7A, TTC7B, TTLL5, TUBA1A, TXNRD1, UBA6, UBE2D3, UBE2H, UBE2J1, UBE2R2, UBE2Z, UBR1, UBR2, UBR5, UCHL1, UHRF2, USP32, USP34, USP48, VPS13C, VPS13D, VTI1A, WAC, WDFY3, WDPCP, WDR26, WNK1, WSB1, WWOX, WWP1, XPO1, XRN2, YY1AP1, ZFAND3, ZFYVE28, ZMYM2, ZNF148, ZNF302, ZNF385D, ZNF638, ZNF652
Column: DataSheet6.XLSX-16-RPL5
Caption: Click here for additional data file

Genes (221): ABCA2, ABHD3, ACTB, ACTG1, ADAM22, ADCY3, AEBP1, AKAP7, AKT3, ANO3, APOO, ARHGAP26, ARL17B, ARPC3, ASCC3, ATP10D, ATP2B1, B2M, BAIAP2L2, BCR, BEX3, BLCAP, BOD1L1, CACNA1C, CALM1, CARMIL1, CASTOR2, CC2D2A, CCDC102B, CCDC3, CCND3, CDH6, CDK18, CEP126, CHST15, CLU, COL19A1, COX7C, CREBRF, CSMD1, CSMD2, CTNNA3, CYTH3, DDX18, DDX21, DDX24, DDX5, DECR1, DHFR, DHRSX, DHX29, DKK3, DNAJB2, DNM1L, DOCK10, DOK6, DPP10, DYNLL1, ECE1, EDIL3, EEF1A1, EIF4A2, ELF2, FAM13A, FBXO42, FEZ2, FGD4, FLRT2, FNBP4, FOXP1, FRMD4B, FRY, FTH1, GABPB2, GFAP, GPATCH2, GPC6, GPX3, GRM3, GUCY1A2, HES4, HIF3A, HNRNPDL, HSP90AA1, HSPA1B, HSPH1, IGF1R, INO80D, IRS2, KANK1, KIAA1958, KLHL23, LAMB1, LENG8, LINGO1, LMTK1, LPP, LRPAP1, LZTS1, MAGI1, MAP4K4, MAP7, MBP, MDGA2, MED12L, MIB1, MICAL3, MPPED2, MRPS6, MT-ATP6, MT-ATP8, MT-CO2, MT-CO3, MT-CYB, MT-ND1, MT-ND2, MT-ND3, MT-ND4, MT-ND4L, MT-ND5, MTERF4, NAA16, NAALADL2, NCBP3, NLGN1, NOVA1, NPAS3, NTM, NTRK3, PAG1, PARD3, PCDH9, PCP4, PDCD7, PDE1C, PDE2A, PDE4B, PDE8B, PENK, PEX5L, PIAS1, PILRB, PKNOX2, PLCG2, PLPP1, PLXDC1, PMEPA1, PRKAG2, PRKCA, PRKN, PRP4K, PTEN, PTGES3, PTPDC1, PTPN1, QKI, RAB11A, RANGAP1, RAPH1, RASAL2, RASGEF1B, REEP5, REV3L, RNF220, RNH1, RPL14, RPL15, RPL24, RPL30, RPS27A, RSRP1, RYK, SAT1, SEMA3C, SESTD1, SFPQ, SGMS1, SIK2, SLC12A2, SLC26A3, SLC27A6, SLC39A11, SLC44A1, SLC6A1, SMOC2, SNAP25, SON, SPON1, SRP14, SRSF10, SRSF5, SRSF7, SSBP2, SSBP3, SSH2, ST18, SUN2, SYT1, TAF1D, TBL1X, TEFM, TESC, THRB, TIMP3, TMSB4X, TMTC1, TMTC2, TOGARAM2, TPM1, TRMT10B, UBE2D2, UBE2D3, UHRF2, UMAD1, USP32, WSB1, WWOX, XPO1, ZEB1, ZER1, ZNF302
Column: DataSheet6.XLSX-17-RPL5
Caption: Click here for additional data file

Genes (897): ABCA2, ABCA5, ABCD4, ABHD3, ACAP3, ACIN1, ACTB, ACTG1, ADAM17, ADARB1, ADGRL1, ADGRV1, ADK, AEBP1, AFF3, AGBL4, AGFG2, AGL, AGO2, AGO3, AGPAT3, AGPAT5, AGTPBP1, AHDC1, AHI1, AK9, AKAP11, AKAP6, AKAP9, AKT2, ALCAM, AMER2, AMY2B, ANAPC16, ANK2, ANKAR, ANKRD11, ANKRD26, ANKRD28, ANKRD44, ANKS1B, ANO3, ANO4, ANOS1, ANXA11, AP3D1, APC, APOE, APOLD1, APOO, APTX, ARFGEF3, ARGLU1, ARHGAP26, ARHGAP32, ARHGEF11, ARHGEF12, ARHGEF17, ARHGEF3, ARHGEF4, ARHGEF7, ARL13B, ARL17B, ARL6, ARMC3, ARNT2, ASAP2, ASCC3, ASH1L, ASPNAT, ATAD1, ATF7IP2, ATG4B, ATL2, ATP11B, ATP1B1, ATP2B1, ATP2B2, ATP8B2, ATRNL1, B2M, BAIAP2, BAZ1B, BBS7, BCL2, BCR, BEX3, BICDL1, BICRAL, BOD1L1, BTBD2, BTBD8, C10orf67, C10orf90, C11orf58, C8orf34, C9orf153, C9orf72, CADM1, CALM1, CAMKV, CAMSAP1, CAMSAP2, CAMTA1, CAPS2, CARMIL1, CARS1, CASD1, CASTOR2, CAT, CATSPERG, CC2D1A, CC2D2A, CCDC138, CCDC14, CCDC148, CCDC171, CCDC180, CCDC191, CCDC40, CCDC57, CCDC7, CCDC78, CCDC82, CCDC85A, CCDC85C, CCDC91, CCNC, CCND3, CCNY, CCSER1, CD2AP, CD47, CD81, CDC37L1, CDC42BPB, CDH12, CDH2, CDHR3, CDIN1, CDK18, CDK5RAP2, CDR2, CDS1, CDS2, CENPC, CEP126, CEP162, CEP290, CEP44, CEP83, CERS4, CFAP221, CFAP43, CFAP44, CFAP46, CFAP69, CFAP70, CFAP74, CFAP91, CFAP96, CFLAR, CHD6, CHD9, CHFR, CHLSN, CHN1, CHST11, CHST15, CISD1, CLEC16A, CLIP2, CLMN, CLYBL, CMSS1, CNOT1, CNTLN, CNTN2, CNTN3, CNTNAP3B, CNTNAP4, CNTRL, COL19A1, CPEB2, CPLANE1, CRB1, CRK, CRYL1, CSMD1, CSMD3, CSNK1A1, CST3, CTIF, CTNNA3, CTTN, CTTNBP2, CUL1, CUL4A, CYP7B1, CYTH1, DAAM1, DCAF5, DCBLD2, DCDC1, DDRGK1, DDX17, DDX5, DEAF1, DENND1B, DENND5B, DENR, DGKD, DGKI, DHFR, DHRSX, DHX29, DHX36, DIP2A, DIP2C, DLG2, DLGAP2, DMPK, DNAH6, DNAJB14, DNAJB2, DNAJC10, DNAJC27, DNAJC5, DNASE1, DNHD1, DNMT3A, DOCK10, DOCK11, DOK6, DPH6, DPP10, DPY19L2, DPYSL2, DSCAM, DSCAML1, DTNB, DYNC1H1, DYNC2H1, DYNC2I1, DYNC2LI1, DYNLL1, DYNLT1, DZANK1, DZIP3, EDIL3, EEF1A1, EEIG1, EFCAB6, EFCAB7, EFHC1, EFR3B, EGFR, EHMT1, EIF1AX, EIF4A2, ELF2, ELMOD1, ELP4, ENOSF1, EPS15L1, ERCC8, ERICH3, ETFDH, ETNK1, EVI5, EXOC1, EXOC5, EXOC7, EXTL2, FAM184A, FAM20C, FAR1, FAT3, FBXL2, FBXL4, FBXO33, FBXO42, FBXW4, FHL1, FKBP15, FOXK2, FRMD4B, FRMPD4, FRRS1L, FRYL, FSD1L, FSIP1, FTCDNL1, FTH1, FTL, FUS, FZD3, GAB1, GABARAPL1, GAK, GALNT2, GAPDH, GAS7, GATAD2B, GCC2, GDA, GFAP, GFPT2, GGA2, GNG7, GPATCH2, GPATCH2L, GPATCH8, GPC6, GPCPD1, GPI, GPM6A, GPR137C, GRAMD1C, GRIA1, GRID1, GRM5, GSE1, GSK3B, HAGH, HDLBP, HERPUD1, HIC2, HLTF, HMGN1, HNRNPC, HNRNPU, HOOK2, HS6ST1, HSP90AA1, HSP90AB1, HSP90B1, HSPA1B, HTR2C, HYDIN, ICA1L, IDNK, IDS, IFT140, IFT20, IFT27, IFT56, IFT88, IGSF9B, IL1RAPL1, IMMP1L, IMMP2L, INO80D, INPP5A, INTU, IQCE, IQCH, IQSEC1, IRS2, ITCH, ITFG1, ITGA3, IWS1, JAKMIP2, JKAMP, KANK1, KANTR, KATNIP, KCNB1, KCNIP4, KCNMB4, KCNN2, KDM4B, KDM4C, KIAA0825, KIAA1217, KIAA1549L, KIF1A, KIF27, KIFAP3, KLHL28, KLHL29, KMT2C, KMT5B, KNDC1, LARGE1, LCLAT1, LCOR, LDAH, LENG8, LEPR, LETMD1, LHFPL2, LINGO1, LMBRD1, LMLN, LMO3, LMTK1, LMTK3, LONRF1, LPGAT1, LPIN1, LPP, LRGUK, LRMDA, LRP1, LRP1B, LRRC28, LRRC49, LRRC9, LRRIQ1, LSAMP, LSS, LTN1, LUC7L3, MACF1, MAD1L1, MAEA, MAN1C1, MAP3K14, MAP4, MAP4K5, MAP7, MAP9, MAPK10, MAPT, MARK4, MAST3, MBNL2, MBOAT7, MBP, MCPH1, MDGA2, MDH1, ME3, METTL15, METTL25, MFF, MGRN1, MGST1, MIB1, MICAL3, MLF1, MLLT10, MMP16, MMS22L, MOB3B, MOBP, MOK, MORN1, MPDZ, MRAS, MRPL3, MRPS16, MRPS6, MSH3, MT-ATP6, MT-ATP8, MT-CO1, MT-CO3, MT-ND1, MT-ND2, MT-ND4, MT-ND4L, MT-ND5, MTERF1, MTF2, MTHFD1L, MTMR1, MTUS1, MVB12B, MYCBP2, MYEF2, MYO18A, MYO3A, MYO5C, N4BP2L1, NAA16, NAALADL2, NALF1, NARF, NAV1, NAV2, NBEA, NBN, NCAM1, NCOA1, NCOA7, NCOR1, NCS1, NEDD4L, NEGR1, NEK10, NEK11, NELFA, NEXMIF, NFE2L2, NFIA, NIN, NINL, NKTR, NMD3, NME5, NMNAT2, NNAT, NOL4L, NOP56, NPHP1, NPHP4, NPIPB5, NPL, NRXN3, NTRK2, NUBPL, NUCKS1, NUCLEOLIN, NUFIP2, NUMA1, NUMBL, NUP54, NUP58, NXN, ODF2L, OFD1, OGA, OLA1, OPCML, ORC3, OSBP2, OSBPL6, OTUD7A, PACRG, PACS1, PACS2, PAK2, PAK5, PALM, PANK2, PARD3B, PARG, PC, PCDH9, PCLO, PCM1, PCNT, PCNX2, PCNX4, PCP4, PCSK1N, PCSK6, PCSK7, PDCD4, PDE10A, PDE1C, PDE4B, PDE4DIP, PDE5A, PDE7A, PDE8A, PDIA3, PDLIM5, PDPR, PDXDC1, PDXK, PEBP1, PENK, PHACTR1, PHIP, PHLPP1, PI4KA, PIBF1, PIGN, PIK3C2A, PITPNC1, PITPNM2, PJA2, PKNOX2, PKP4, PLCG2, PLEC, PLXNB1, PMM2, PNMA2, PNPLA7, POLI, POLN, POR, PPARD, PPARGC1A, PPFIA2, PPIL2, PPIP5K2, PPM1B, PPP1R12B, PPP1R9A, PPP2CB, PPP2R2D, PPP6R3, PRICKLE2, PRIMPOL, PRKCZ, PRNP, PRPF40B, PRRC2C, PSAP, PSMA3, PSPH, PTCH2, PTGES3, PTK2, PTOV1, PTPDC1, PTPN5, PTPRQ, PURA, PUS7, QRICH2, R3HDM2, RAB11A, RAB27A, RABL2B, RADIL, RALGAPA1, RANGAP1, RAPGEF1, RAPH1, RARB, RASGEF1B, RAVER2, RBAK-RBAKDN, RBM14-RBM4, RBM25, RBM33, RBM39, RERG, REV3L, RFX4, RGS12, RHOB, RIC3, RIMKLB, RNF111, RNF175, RNF19A, RNF216, RNF220, RNGTT, RNMT, RNPC3, ROBO1, RPGRIP1L, RPL15, RPL30, RPL35A, RPLP1, RPS23, RPS27A, RPS6KA3, RPS6KA5, RPTOR, RSPH1, RSRC1, RTN1, RTN4, RUFY1, RYR3, SACS, SAFB2, SAT1, SAT2, SAXO2, SBF2, SCD5, SCIN, SCLT1, SCN1A, SCN3A, SCP2, SDCBP, SDCCAG8, SEC62, SEMA3A, SENP7, SETD3, SF1, SFPQ, SFXN5, SGIP1, SH3GLB1, SH3RF1, SHANK2, SHANK3, SHC3, SIK2, SIPA1L1, SKIC8, SLC12A2, SLC13A3, SLC1A1, SLC22A23, SLC24A2, SLC25A29, SLC25A36, SLC25A37, SLC26A3, SLC30A10, SLC36A4, SLC38A2, SLC39A10, SLC39A11, SLC9C2, SLF1, SLX4IP, SMAD1, SMG1, SMIM8, SNRNP70, SNTG2, SNX14, SON, SORBS2, SORCS2, SOX5, SPAG1, SPATA17, SPATA6, SPATA7, SPECC1, SPIN1, SPOCK3, SPP1, SPPL2B, SPTAN1, SRGAP3, SRP14, SRRM2, SRSF10, SRSF5, SRSF7, SSBP2, SSH1, SSH2, ST18, STARD3, STARD9, STAT3, STAU2, STK11, STK32C, STPG2, STRAP, STRBP, STRIP2, STXBP4, STXBP5L, SUCLG1, SUCO, SUGP2, SUMF1, SUPT20H, SYNGAP1, SYT10, TAF1D, TANC1, TAOK3, TARBP1, TARS3, TBC1D19, TBC1D22A, TBC1D32, TBCA, TBCD, TCAIM, TCF25, TCF7L2, TDRD3, TECR, TERF1, TERF2IP, TF, TFAP2E, TM9SF2, TM9SF4, TMBIM6, TMCC1, TMCO1, TMEM144, TMEM181, TMEM232, TMEM38A, TMEM67, TMSB4X, TNIK, TNRC6A, TNRC6B, TNRC6C, TNXB, TOB1, TOGARAM1, TOGARAM2, TOM1L2, TOP6BL, TPCN1, TPCN2, TPRN, TRA2B, TRAP1, TRAPPC9, TRDMT1, TRIO, TRPC1, TRPC6, TRPS1, TRRAP, TSC22D2, TSGA10, TSLIG1, TSNARE1, TTC14, TTC17, TTC21B, TTC23L, TTC7A, TTC7B, TTC8, TTLL11, TUBA1A, TUBGCP3, TUT4, TXNIP, TXNRD1, U2SURP, UBC, UBE2R2, UBE3C, UBE3D, UBE4B, UCHL1, UGGT2, ULK1, UNC80, UPF3A, UPP2, UQCRB, UQCRC2, URB1, USP15, USP32, USP36, USP54, VDAC3, VPS13B, VPS13C, VPS53, WASHC3, WDFY3, WDR17, WDR19, WDR35, WRN, WSB1, WWOX, WWP1, XPC, XPO6, YARS1, YWHAZ, ZBED5, ZBTB1, ZBTB4, ZC2HC1A, ZC3H18, ZDHHC17, ZDHHC21, ZER1, ZFAND3, ZFP90, ZFYVE16, ZMAT1, ZNF106, ZNF207, ZNF236, ZNF273, ZNF280D, ZNF302, ZNF318, ZNF326, ZNF398, ZNF518A, ZNF680, ZNF69, ZNF718, ZNRF3, ZRANB2, ZRANB3, ZSWIM6, ZXDC
Column: DataSheet6.XLSX-18-RPL5
Caption: Click here for additional data file

Genes (24): ANXA11, ASPNAT, BBS7, FGFR1OP2, GK5, GTF2E2, KTN1, LOXL2, NEK11, NME7, OTOF, PHTF1, PID1, PLXNB1, SDCCAG8, SGK1, SLC25A37, SNX25, SOX5, TEFM, WASF1, ZDHHC13, ZDHHC2, ZNF654
Column: DataSheet6.XLSX-19-HECW2
Caption: Click here for additional data file

Genes (171): ABHD10, ABHD6, ACHE, AK8, ANKRD13C, ANKRD23, ANKRD27, ARIH2, ARL5A, ATG10, ATG5, ATXN3, BAP1, BCO2, BLZF1, BTBD1, C1D, CADM3, CAMK1G, CBX5, CCDC12, CCDC126, CCDC39, CCDC85B, CDC73, CELF3, CEP120, CEP85, CHUK, CMC1, CRBN, CREB1, CSTPP1, CYB561, CYLD, DDN, DDO, DENND6A, DHX15, DHX40, DNAAF5, DPM1, DUSP8, ECD, EEFSEC, EIF2AK2, EPRS1, EXOSC1, EXOSC6, FAM161A, FBXO15, FBXO25, FBXO38, FBXW5, FKBP8, FSAF1, GLRB, GMPS, GPR137, GRK2, HDHD5, HM13, HTR2A, IGBP1, INKA2, INTS9, IPPK, KBTBD3, KBTBD6, KCNC1, KIFBP, KLF16, KLHL7, LRRC36, MAPK1IP1L, MARCHF10, MECP2, MED15, MED27, MORF4L2, MRPL1, MRRF, NAT10, NCAPG2, NDUFB6, NEB, NEXN, NFXL1, NPAT, NSUN6, NUP153, NVL, OGFOD1, ORC4, OSBPL2, P2RY1, PCNP, PDE9A, PGAP4, PGM3, PIGF, PIR, PLB1, PLCH2, PLEKHA8, POLR3G, PPA1, PRKCD, PRKCI, PSMD12, PTDSS1, QSOX2, RAC1, RAD17, RAPGEFL1, RCL1, RHBDL3, RIMBP2, RNF146, RNF38, RRAGD, SDHA, SEC16A, SENP2, SERP2, SERTAD2, SETDB2, SFMBT1, SH3D19, SLC10A7, SLC12A3, SOX8, SPATA33, SPPL3, SPTLC1, ST7L, STEAP2, STX12, SUPV3L1, SUZ12, TCHP, TENT4A, THOC3, TIMM44, TIPRL, TMEM130, TMEM161B, TMEM50B, TMEM62, TMLHE, TPRG1, TRIM14, TSG101, TSPAN9, UBE3B, USP10, USP46, USP7, VPS35L, VPS37A, VPS37C, VPS45, WDR20, XPNPEP3, YTHDC1, YWHAE, ZC3H7A, ZNF276, ZNF682, ZNF692, ZNF710
Column: DataSheet6.XLSX-21-ALKBH3
Caption: Click here for additional data file

Genes (48): ASPNAT, ATXN7L3, CASP5, CDK2, CEP152, CHORDC1, CISH, CXCL6, DLL4, EDN1, EVC2, FAM111A, FGF2, FGFR1OP2, GTF2E2, HECW2, HHLA2, IL6, KANSL1L, KCNJ15, KLC2, KRCC1, KTN1, LOXL2, MAPRE3, MCTP2, MMP8, MPND, NAMPT, NOD2, OSM, OTOF, PHTF1, PPBP, PPM1H, PTGES, S100A12, SERPINB9, SGK1, SLC45A1, SMO, SOX13, SPARC, STX1A, VCAN, VEGFA, ZDHHC2, ZNF654
Column: DataSheet6.XLSX-24-CCL20
Caption: Click here for additional data file

Genes (19): CHORDC1, FAM111A, KTN1, MAPRE3, NAGLU, NT5E, PID1, PLXNB1, RYR1, SDCCAG8, SERPINB9, SGK1, SLC25A37, SMO, SPARC, STX1A, TTLL7, VEGFA, VWCE
Column: DataSheet6.XLSX-26-NAT8L
Caption: Click here for additional data file

Genes (17): ACOT2, ATXN7L3, C1orf115, CEP152, CHORDC1, FAM177A1, FGFR1OP2, GK5, KTN1, PID1, PRDM8, SDCCAG8, SLC45A1, SPARC, TTLL7, VEGFA, WASF1
Column: DataSheet6.XLSX-27-DDX52
Caption: Click here for additional data file

Genes (9): C3orf80, CDK2, DLL4, EVC2, FZD7, IGFN1, KCNJ15, PPBP, VCAN
Column: DataSheet6.XLSX-28-S100A12
Caption: Click here for additional data file

Genes (21): ANXA11, ASPNAT, FGFR1OP2, GK5, GTF2E2, HECW2, KTN1, MCTP2, NEK11, NME7, OTOF, PHTF1, PID1, PLCB4, PLXNB1, PPM1H, SGK1, SLC25A37, WASF1, ZDHHC2, ZNF654
Column: DataSheet6.XLSX-29-LOXL2
Caption: Click here for additional data file

Genes (24): ANXA11, ASPNAT, BBS7, FGFR1OP2, GK5, GTF2E2, HECW2, KTN1, NEK11, NME7, OTOF, PHTF1, PID1, PLXNB1, SDCCAG8, SGK1, SLC25A37, SNX25, SOX5, TEFM, WASF1, ZDHHC13, ZDHHC2, ZNF654
Column: DataSheet6.XLSX-30-LOXL2
Caption: Click here for additional data file

Genes (22): ANXA11, CEP152, FGF2, HYCC1, KANSL1L, NME7, OTOF, PHTF1, PID1, PPM1H, RYR1, SGK1, SLC25A37, SOX13, SOX5, STAC, TEFM, TGFA, TTLL7, VCAN, WASF1, ZDHHC2
Column: DataSheet6.XLSX-31-PLCB4
Caption: Click here for additional data file

Genes (19): ANXA11, CHORDC1, FGF2, FGFR1OP2, KTN1, NT5E, PID1, RYR1, SGK1, SLC25A37, SNX25, SOX5, SPARC, TEFM, TTLL7, VCAN, VEGFA, ZDHHC13, ZNF654
Column: DataSheet6.XLSX-32-PLCB4
Caption: Click here for additional data file

Genes (7): CHORDC1, KANSL1L, NT5E, SGK1, SOX13, VCAN, VEGFA
Column: DataSheet6.XLSX-34-SOX5
Caption: Click here for additional data file

Genes (9): HECW2, KTN1, NEK11, OTOF, PID1, SLC25A37, WASF1, ZDHHC2, ZNF654
Column: DataSheet6.XLSX-36-PLCB4
Caption: Click here for additional data file

Genes (6): PID1, PLXNB1, SLC25A37, STAC, TEFM, WASF1
Column: DataSheet6.XLSX-37-SERPINB9
Caption: Click here for additional data file

Genes (16): ANXA11, ASPNAT, BBS7, EVC2, FAM111A, NAGLU, NAMPT, NEK11, PLXNB1, PROCR, SDCCAG8, SLC25A37, SOX5, TTLL7, VCAN, VWCE
Column: DataSheet6.XLSX-40-PLCB4
Caption: Click here for additional data file

Genes (44): ACSF3, BBS12, CA13, CCL8, CD300E, CFAP206, CHIT1, CLDN1, CSF2, DNAJB13, FAM124A, FNDC10, GM2A, HDHD5, HPSE, IFT81, IL19, IL23A, IL2RA, INHBA, JRKL, MCFD2, MYEOV, NKX3-1, P3H2, PF4, PGAP3, PLEKHN1, PRXL2B, PVALB, R3HCC1, RASEF, RETN, RUBCNL, SCARF2, SERPINA9, SERPINB7, SMPDL3A, TIA1, TMEM54, TMPRSS9, TSPAN33, TYRO3, ZNF414
Column: DataSheet6.XLSX-41-IL12B
Caption: Click here for additional data file

Genes (58): ADORA2A, ANTKMT, AP1S1, ARHGEF7, ARPP19, ATP2A2, ATP2B2, B3GNT2, BAIAP2, CA12, CACNA2D3, CAMK2A, CAMK2B, CNR1, COCH, CORO2B, CX3CL1, CYFIP2, DBP, DIO2, DRD2, GABRD, GNAO1, GNB5, HOMER1, HPCA, HRAS, ITPR1, KCNAB1, KCNK2, KCNQ2, MAST3, MBTPS1, MEIS2, MLF2, MYT1L, NGEF, PDE1B, PENK, PLCB1, POU3F1, PPP1R1A, PPP3CA, PRKCB, PTPN5, RAP1GAP, RASGRP2, RBP4, RGS14, RGS4, RXRG, SEPHS1, SEZ6, SLMAP, SRM, ST8SIA3, USP2, ZNF706
Column: DataSheet6.XLSX-43-Kuhn
Caption: Click here for additional data file

Genes (29): ARPP19, ARPP21, CALB1, CNR1, COCH, DGKB, DRD1, FGF13, GABRA5, GNAL, GPR6, GPR88, HPCA, KCNAB1, LPL, MAL2, MYT1L, NEFL, NRGN, PENK, PLK2, PPP3CA, PRKCB, PTPN5, RASD2, RBFOX1, SCN4B, SNAP25, TAC1
Column: DataSheet6.XLSX-44-Hodges_top_30_down_in_caudate
Caption: Click here for additional data file

Genes (28): AEBP1, APLNR, AQP1, ASCL1, C3, C4A, C4B, CD44, CP, CSRP2, DTNA, GBP1, GFAP, HSPB1, ID3, ITPKB, LIFR, MAFF, PLAAT4, PLSCR4, RASL12, SERPINA3, SLC14A1, SLC16A9, SRPX, SYTL4, VCAN, ZBTB16
Column: DataSheet6.XLSX-45-Hodges_top_30_up_in_caudate
Caption: Click here for additional data file

Paper: PMC8554124 (part 20 of 20)
